Paper: PMC3706768
Source: Rummagene, which extracts columns of genes from supplementary tables. Genes are given as human symbols even where the study used another organism, and not in the table's order.

Column: scrt212.nxml--Variable
Caption: From tissues harvested at 7**2**  mRNA expression of apoptotic, inflammatory, oxidative, antioxidant, and anti-inflammatory mediators in renal parenchyma after injuryCaspase 3Bcl-2TNF-αMMP-9RANTESNOX-1HO-1NQO 1IL-10PGE-2eNOS
Genes (6): BCL2, CCL5, HMOX1, IL10, MMP9, NOS3
